Gene lists read by software from the paper's tables and supplementary files (Rummagene). Names were converted to human gene symbols, whatever the organism studied; row order is not kept.

Genes (122): SLC2A9, CD86, SLC3A2, SLC12A4, ITGB5, SLC12A9, SLC26A6, CD63, LRIG2, GYPC, EGFR, GPR65, LY75, OSMR, CLDN1, TXNDC15, GPC1, AQP5, ERBB2, HLA-DRB5, SLC44A4, UPK1B, SLC43A3, SLC15A4, GPR143, GPR34, INSR, IL10RB, SLC39A10, ATP2B2, HLA-DQB1, SORT1, TNFRSF10C, SLC44A3, ACE2, EPHA4, LRFN3, GSG1L, MSLN, MRC2, JAG1, CRIM1, DCBLD2, LRFN4, ADCY9, TNFRSF21, SDK1, SLC45A4, LRRN4CL, CHRM3, CDCP1, FAM171A1, EDNRB, PCDHGA6, PCDHGA5, ITGA6, ABCB1, PCDHGA2, CSPG5, CD83, SLC52A3, TMED7, PCDH7, FGFR3, PROM1, NOTCH2, FRRS1, SMO, TLR3, CD276, ENPP5, CDH11, FAT2, PTPRZ1, PODXL, BTN3A3, CD74, ATP1B3, SCNN1A, LRRN1, MERTK, CLCNKB, MMP14, FURIN, MUC16, UGT8, GPR153, CD3G, MCOLN1, CD53, CDC50A, ENTPD1, TMEM108, DSCAM, CD37, CADM1, LRP6, IGF2R, HTR2B, NCAM1, ATP13A1, SLC9A6, NECTIN4, TSPAN15, PCDHGA11, FLT1, GRIN1, SCN9A, GPBAR1, CSF1R, TSPAN9, MEP1A, TSPAN3, SLC10A6, HEPACAM, PCDHGA12, SLC2A14, ADAM17, ANO1, CXCR5, PDGFRB, SLC39A6
Column: pone.0308604.s002.xlsx-Supplementary_file_1-Gene

Genes (82): PODXL, OSMR, EDNRB, NECTIN4, LRP6, ERBB2, CADM1, CSPG5, EGFR, NCAM1, NOTCH2, GPC1, CSF1R, IGF2R, SLC3A2, ADAM17, PCDH7, CDH11, SCN9A, FRRS1, TSPAN9, BTN3A3, CDCP1, FAM171A1, SLC52A3, MMP14, ITGB5, FAT2, SLC45A4, UGT8, CLCNKB, PTPRZ1, SDK1, SLC12A4, TSPAN3, FGFR3, SLC26A6, PDGFRB, SLC10A6, AQP5, GPR143, CD53, LRRN4CL, INSR, SLC12A9, SCNN1A, GPR65, UPK1B, GPBAR1, ENTPD1, EPHA4, MERTK, TSPAN15, SLC44A4, CXCR5, SLC2A9, LRFN4, CD3G, SLC44A3, LRFN3, CLDN1, CD276, SLC39A6, MEP1A, TNFRSF10C, CDC50A, CD86, TLR3, FLT1, ATP2B2, GRIN1, GPR34, ENPP5, MSLN, SORT1, MCOLN1, HEPACAM, TMEM108, LRRN1, MUC16, JAG1, SMO
Column: pone.0308604.s003.xlsx-Target_expression_in_normal-Gene_name; pone.0308604.s004.xls-Target_expression_in_tumor-Gene; pone.0308604.s004.xls-Target_expression_in_tumor-Gene_name

Genes (59): MERTK, INSR, MCOLN1, SORT1, LRP6, CXCR5, CSF1R, MSLN, TMEM108, LRRN1, SMO, GRIN1, ERBB2, SDK1, PCDH7, FRRS1, MMP14, SCNN1A, GPR65, CD276, TLR3, SLC26A6, PTPRZ1, SLC3A2, GPR143, CD53, SLC39A6, LRRN4CL, EDNRB, ADAM17, CLDN1, NOTCH2, SLC52A3, SLC2A9, SLC44A4, MUC16, SCN9A, CD86, LRFN4, NCAM1, IGF2R, CDC50A, CDCP1, LRFN3, SLC12A9, UGT8, SLC12A4, TSPAN3, PDGFRB, JAG1, TSPAN9, MEP1A, HEPACAM, OSMR, ENPP5, BTN3A3, ITGB5, EGFR, FAM171A1
Column: pone.0308604.s008.xlsx-Supplementary_file_8-Target_gene

Genes (62): USH2A, WT1, MGA, DICER1, PLCH1, NSD1, SIN3A, KEAP1, NFE2L2, NCOR1, MET, FGFR3, FUBP1, RNF43, RB1, MYO3A, MAST4, SMG1, ZBTB20, CHD3, TP53, IGF2R, HLA-B, PDGFRB, RALGAPA1, ATRX, TIAM2, KIT, TRPM6, RASA1, JAK1, SYNE2, ARID2, PIK3CA, CDK12, NF1, HGF, EGFR, ARHGAP35, EPHA7, STK11, IDH1, TCF12, CREBBP, NOTCH2, APC, TTN, ASXL1, LAMA1, AMER1, SRSF2, NOTCH1, CIC, PTEN, SPEN, GATA3, BRAF, SMARCA4, ZNF521, CDH1, PLXNB1, DCHS2
Column: pone.0308604.s008.xlsx-Supplementary_file_8-Mutation

Paper: PMC11346940
